Source: Rummagene, which extracts columns of genes from supplementary tables. Genes are given as human symbols even where the study used another organism, and not in the table's order.

Genes (164): SORBS1, STIM1, MPP1, NT5C, PLG, EPHX2, COX6A1, CMC1, S100A9, AGXT, RPL13A, ORM1, LUM, ACAD11, FUNDC2, SLC25A29, CNPY2, SDHAF3, AGT, AASS, FDX1, ITIH4, HHATL, CFB, L3MBTL1, SYNGR1, PECR, RETSAT, CHCHD10, CYP27A1, LMNB1, H2AX, PRKAG3, VCAN, SCARB2, SERPINE2, HNMT, GCSH, SRSF9, COX7A1, ASPN, MYH11, CFI, NDUFA11, FETUB, ITIH1, F10, PPM1K, RPL37, CD44, CRYM, TF, SURF1, MT-ATP6, NDUFAF5, PDLIM5, CAVIN3, MT-CO1, PLAT, POFUT2, COX7C, SPON1, SERPINB10, PSMC3, RPL19, IRS2, DCN, NIBAN1, GPX3, MYL1, LDHD, COL5A3, C7, TGM2, TSSK1B, IVD, ERLEC1, TPM2, RPLP2, MDK, PCYT2, ADAMTSL2, RBM3, RPS4X, RPL10, SDR39U1, CROT, HP, MGST2, PRPS2, SELENOP, FHIP1A, AIF1L, S100A12, MAOA, ACAD9, CPLX1, NDUFB2, DPT, ECHDC1, CES1, MVK, NOP10, TECRL, LONP1, COL6A6, USP13, PITPNM1, ACSS1, RBM28, SAA2, COL5A1, ROR1, ASPH, HNRNPU, TRMT10C, NDUFB6, SERPINC1, CCN1, RPL3, CD55, ATL3, GATD3, AHSG, RPL31, PUDP, MVP, WFS1, MCRIP2, DDX3Y, ITIH3, COX7B, SDHD, ENAH, SDHC, CYP4F8, ZC2HC1C, ACOT6, AMBP, COA4, IL1RAP, C9, RPN1, COX4I1, SLC7A6OS, SUMO2, THNSL2, MTARC2, VIM, ATP5MK, PTX3, CFD, APOOL, OGN, ME1, STOM, CHGB, MPC2, CKMT2, PTGIS, APOO, SLC25A46, CD9, PLEKHB2
Column: JCMM-29-e70398-s001.docx-1-gene

Paper: PMC11790353
